Gene lists read by software from the paper's tables and supplementary files (Rummagene). Names were converted to human gene symbols, whatever the organism studied; row order is not kept.

Genes (3): PCSK7 PCSK9 PCSK5
Column: 41598_2025_27326_MOESM2_ESM.docx-4-Principal_Component; 41598_2025_27326_MOESM2_ESM.docx-5-PC

Paper: PMC12686430
